Source: Rummagene, which extracts columns of genes from supplementary tables. Genes are given as human symbols even where the study used another organism, and not in the table's order.

Genes (12): CDKAL1, PSCA, CCNE1, SMC2, APOBEC3A, NAT2, SLC14A1, MCF2L, COL13A1, TP63, PAG1, GSTM1
Column: v1.xml-Table_2-Gene_Region

Genes (6): MIF, GSTT1, MPO, NQO1, CYP2E1, EPHX1
Column: v1.xml-Table_3-Candidate_gene

Paper: PMC12045719
